Paper: PMC9780780 (part 3 of 3)
Gene lists read by software from the paper's tables and supplementary files (Rummagene). Names were converted to human gene symbols, whatever the organism studied; row order is not kept.

Column: NIHMS1855852-supplement-3.xlsx-Cluster_0_vs_1_DEGs_PiZZ6ZZ-Unnamed_0
Caption: results to determine whether the gene expression patterns identified by bulk RNA-seq (Figure 2; **Table S4**)
Genes (2217): NDUFAF6, MGST2, TM4SF4, RAB10, RTL8C, SELENOW, SCARB2, PAM, SMIM7, HSPA4, FLOT1, SAV1, MAGED2, APBB2, SLC26A2, CDH2, PIEZO2, WEE1, IWS1, SCARB1, BOLA3, ALDOC, SNRPE, PRDX6, RPL7L1, UBE2E1, MT-CYB, NANS, SNRPD3, SYNGR1, CYB5R3, RIMKLA, PPL, TMED7, LGR4, MOB4, CYP1B1, CD99, UBXN1, TGFB1I1, HHEX, HSPA12A, ABCA5, HAPLN3, PITRM1, COL2A1, RTRAF, FNDC4, YWHAQ, RIC8A, HYAL2, IQGAP2, TRAPPC2L, CNBP, AFMID, ANKS1A, EVL, STX3, CORO1C, GNPDA1, WDR83OS, STARD10, ASL, RHOBTB3, AHSG, HNRNPF, ALDH7A1, ACOT9, TMEM150A, IL4R, CYFIP2, PAK2, PLAAT3, CD2AP, KPNA3, GALK2, NPNT, ACP2, PAPOLA, SNU13, IER5L, ARL2, RBM8A, GATM, LRRC1, SHFL, NOL7, HNRNPK, SH3BP4, TMEM50A, RSRP1, IDH2, TMEM134, SDCBP2, PPIF, YWHAZ, PPA1, DDIT4, BHLHE40, MRPL35, CXCL16, LGALS2, TES, GSPT1, ETFA, TPM3, SND1, TSPAN5, NAPA, EBPL, RARS2, RIOK1, GTPBP4, ASRGL1, TRIP6, CDK2AP2, GSTA2, ANP32E, CAVIN3, MEIS2, PTPMT1, FAM3C, FOCAD, SSU72, NDRG1, CLDN18, MYO10, HKDC1, MMUT, UFL1, ATP5MF, PMEPA1, RAC1, SLC17A9, PLEKHA1, PRSS1, SREBF2, NDUFV3, CHPT1, FZD4, PKDCC, RAB13, UBE2L6, TGFB1, DHX32, METTL26, SGK2, UACA, TMEM141, LTB, MCUR1, DCBLD1, HDGFL3, MYO1B, CCDC80, KIF5B, SRI, UBE2D2, TMBIM6, P3H2, SLC22A31, WLS, METTL21A, AKAP11, ADM, PRKRIP1, CDK5RAP2, TMEM97, GSKIP, STARD3NL, CEACAM1, PRRG1, GGCX, KTN1, SLC2A2, HSD17B4, AREG, PPP1R12A, SULT2A1, PHLDA3, GPBP1L1, FAH, PDGFA, RIDA, MAX, S100A6, FKBP2, RAMP1, CKB, SERPING1, OCLN, NPEPPS, PPIB, ASGR2, TF, SLC1A3, AQP3, PAFAH1B3, RESF1, RIPOR2, LYPD6B, PLBD1, PLA2G12B, EIF1AX, ZNF322, FKBP3, PRR13, PTPN13, SBSPON, PITX1, FAM3B, SLC2A8, RAB3B, EXOC6, UBE2S, SAP18, PSMG3, ADA, RND3, PLAC8, VCAN, RO60, TINAGL1, HNRNPAB, PAPSS2, LSM2, APEX1, TM4SF1, CSNK1A1, SMC3, KNOP1, NDFIP1, LDLR, HECTD1, CALM3, ID3, HYOU1, RPS12, SIPA1L1, EMP2, LONP2, RRM2B, PRKDC, TYRO3, MT2A, GLIPR2, DIPK2A, AGXT, CACYBP, MTMR2, ZNF395, H1-2, CISD2, PPARA, WWC3, CLCN3, TOR1AIP1, SORL1, EEF1A1, AMOTL2, BTBD6, NPDC1, KDM6A, CST3, RNASET2, H3-3A, TMEM161A, LIFR, ERG28, SMIM10, HNRNPDL, ECI2, SINHCAF, ITGB1, SRGAP1, PCSK5, GALNT2, NOP56, MAP9, DENND10, PBX1, CSGALNACT1, FDFT1, IDI1, LY6E, DENR, RAP2A, SACK1F, PGAM1, HSBP1, PCSK6, HSP90AB1, MMAB, CALU, TNFRSF12A, SMPDL3B, NOL4, PAIP1, FGG, MTDH, RND2, SYT7, NOTCH3, RPL22L1, SNRPD1, GPC3, LPP, C1S, CNIH4, PIR, PCNP, ROGDI, TAB3, MT-ND1, CDK13, GNPNAT1, TPM2, PPP1R15A, RAB14, AIFM1, CFH, CRELD2, AMOTL1, HEPH, SPATS2, ARL15, TLE5, ZNF22, CAPZB, AGMAT, OAF, TXNRD1, NCBP2, ZNF765, HLA-A, YWHAH, LEPROT, SELENOK, MAPKAPK2, NEU1, ALPK2, DNAJB6, KLF5, SPAG9, RPL29, ACTB, CCPG1, CDC42EP3, PLOD2, TCP1, UGCG, SLC37A4, OSTC, DCUN1D5, NAP1L1, PRSS22, AKAP12, GUSB, AK6, TOPBP1, KLB, ID2, DNAJC22, RBPJ, LRRFIP1, NAXE, MRPL1, CA4, KLF10, SFT2D1, PAQR8, MEAF6, MAP1LC3A, AMOT, ITM2B, LHFPL2, SAT1, ADAM9, PPP1R3B, GPX2, SNRPG, PHF20, COA8, CCKBR, MT-ND3, JUP, ARHGAP26, NDFIP2, ID1, CORO1B, GPI, RBM25, AGT, BNIP3L, TMEM181, C19orf53, CNTNAP2, NPW, CREB3L1, RSRC2, SELENOT, CCL20, CTSB, ANKRD29, ATP6V1D, EFNA4, LMAN1, TXNL4A, OVOL2, GNRH2, HSPA1B, AFF4, CGN, PEBP1, MBNL3, TCF3, WIPF1, FAM50A, TRAM2, MTTP, USP46, SELENOM, SHROOM1, ASS1, SNX10, DNALI1, ARRDC4, BAIAP2L1, ABCD3, ABCC3, ONECUT1, SLC44A3, HMGCS2, ARF1, FTL, PPID, NSUN5, MYH10, PTPRG, IFITM3, MEA1, SMPDL3A, APOC3, SPSB1, ACAT2, SLBP, RHOBTB1, SLC7A2, SOCS2, ACSL5, DCPH1, SCAF11, IL1A, NDUFA10, TGFBI, LGALS3, LZIC, ACMSD, ESPN, FKBP1B, SELENOP, IGF2R, PCBP2, UNC93A, SLC20A1, ATP5MG, AMN, FAM8A1, RPS5, PDIA3, PARD6B, CHST3, PLG, UPP1, ERCC1, FBXO8, FMO1, DESI2, CACHD1, PCBD1, DENND4A, TNFSF10, XRCC5, CCDC85B, TBC1D7, SIGMAR1, CRTAP, PDCD4, CHORDC1, CPD, SDC1, CROT, RCN1, RGS3, NDUFAB1, SLC16A1, RBFOX2, ATP5MC2, TGIF1, CHST13, SLC22A9, DYNLL1, RBM47, UBC, SUCO, BATF3, YBEY, CDC42EP1, EPHX1, APP, COMT, BICD1, TAPBP, HDLBP, LMO4, PLS3, HADHA, MSN, HPR, CBX3, DDX24, DNPH1, ABCF1, TBCB, HNRNPR, PHKA2, A2M, TBC1D8B, ETHE1, PEA15, P2RY6, LAMC2, GNAI3, KRAS, COPRS, RNF181, NAA38, GLUD1, ZCCHC10, YTHDC1, UBE2A, FKBP11, UPK3A, ZMYND8, PRDX4, PLIN2, SPINK1, TMEM106C, PHF20L1, PNN, DCTPP1, CIB2, SDF2L1, GRSF1, MDH2, TPT1, USP12, HEBP2, TBC1D9, HIF3A, DEPDC7, USP14, NINJ1, ALAS1, FAXC, RPL10, SHMT2, APLP2, SOS1, ARPC4, COMMD6, ENO2, PAG1, SLC25A36, ICAM3, PTP4A2, HADHB, DUOX2, AKR1C2, LGALS3BP, VGLL4, SMS, CCDC28B, AGTR1, RAB27A, C8B, RAB27B, SLC18B1, RDX, ALDH4A1, RBP1, IGFBP6, RRAS2, LRG1, ADAMTS1, HABP4, COX7B, PPP1R1A, MT-CO3, BCAT1, RAB11FIP1, RAB31, RAMAC, CLDN7, TP53I13, CCT4, TNFSF14, XRCC4, DPP4, MAP2K2, LCP1, HLA-DPB1, TRIR, SRSF6, KCMF1, LACTB, PGRMC2, SDHA, PHACTR2, CLSTN1, DUSP1, CD9, CAMTA1, MYLIP, CP, UBE3A, DYNC1H1, COL4A1, KRT18, PPP1R14A, MT-ND4L, GAMT, ZPR1, CCDC186, RCL1, RPL26L1, CXCL2, BAG1, MAP4K4, DRAM2, SPRING1, CCDC198, NASP, TMED9, GLTPD2, GTF2A2, SYF2, DCTN2, ATP5F1D, UQCRC1, EIF6, MZT2A, SLC39A10, DSP, RAP1B, CTTN, NR1H4, RAP1GAP, YBX3, SLC49A4, RTCB, SDHD, DPCD, AKR1D1, POLE4, PGM3, LSM4, GOLT1A, HIGD1A, HPN, RAB9A, ERLEC1, QKI, CLINT1, BMF, MTPN, PTMS, DNASE1, FOSL2, MSRA, HMGN3, SLTM, REEP3, FTCD, CDKL5, TLN2, JPT1, XBP1, USO1, ITGB1BP1, AGPAT2, NFAT5, EPB41L2, TCIM, FUNDC2, CERT1, HSPA8, DLD, PRDX3, SUMO2, DLK1, SOX4, RALB, KCNK1, SORBS2, CCT5, MAN2A1, EFNB2, PLP2, GRAMD1A, SP100, SLC3A2, GTF2F2, ZBED3, WDR1, UBE2V2, ECHS1, MYOF, CLDN3, MMD, TOMM40, UGT2B4, NR2F6, POLR3GL, TMEM59, GNAI2, FAM174C, RALGAPA2, PRSS35, MPZL1, BID, TESK1, DNAJC21, SLC39A5, KLHL7, CPT1A, GNB2, RIT1, MRPS5, ITGAE, SQLE, SLC6A6, DDX52, C5orf24, YWHAE, MCFD2, TRAPPC1, SP3, SLC16A7, ST13, TFPI2, MPV17, PALMD, ZNF431, CREB3L3, P4HA2, NT5DC2, CRAT, CDK4, HACD1, TDO2, KLF6, GLIS3, GLRX5, NFIL3, PID1, COL12A1, CLDN4, BLOC1S2, SH3TC1, RGS17, MYORG, BET1, TMEM243, HMOX1, PDCD6, GALK1, DAB2, PPFIBP2, MAP3K1, KNG1, VAPA, LMNA, COX20, CD55, FBXO22, EIF4EBP1, VLDLR, MAPRE1, RAP1A, LRATD1, RYK, FSCN1, SNX17, TM4SF5, GSDME, GNG12, CDKN1C, DBN1, FXYD3, MIEN1, CPE, OSBPL10, AP1M2, GTF3C6, AK4, ASAH1, LSAMP, NEXN, TMEM140, ATRAID, AGL, GLIPR1, IFITM2, POLR2C, CFI, PCK2, MALT1, TMEM160, CIDEB, HNRNPM, JUNB, RCN2, F3, EDN1, MED10, ST6GAL1, B2M, KIF12, ARID5B, DYNLRB1, ZCCHC17, VSIG2, NQO1, ATP6V1F, EPSTI1, ACTN4, SC5D, SLC25A4, GJA1, GCLM, ATP6AP1, CSRP2, DPH3, SIRT7, FGB, COA1, RAB7A, SRSF9, HEG1, DDIT3, TMEM176B, MPC1, TMEM205, CHST9, SLC7A7, NAA10, GLS, SUPT4H1, NXN, GALT, MYL6, UQCRC2, PACSIN2, GTF3A, CLU, ITGB6, LCAT, ATP6AP2, TIMP2, MVD, UXT, NDUFV1, STIP1, SPAG1, ERVH48-1, CD151, METTL5, NCS1, CRYL1, MRFAP1, CPT2, PTBP3, SCNN1A, S100A13, CYP3A5, SEC61B, SPAG4, SERPINA1, TCEAL8, ACTL6A, ZNF91, BOD1, INTS6, ATE1, EGLN1, RASL11A, PSMD6, CALD1, CHDH, MXRA7, LAMC1, PRSS2, DUSP23, RHOU, A1CF, TAGLN2, NRBP1, SKP1, HOMER3, GPRC5A, EIF4E2, HPGD, TMPRSS6, EGLN3, NECTIN2, FLYWCH2, EMP3, ECI1, IGF2BP3, ANAPC15, ZC3H14, SNTB2, ETS2, EIF1B, MRPL18, TEAD1, GBE1, SMOX, EGR1, TNFAIP8, DNAJA2, NDUFS2, HOOK3, RPL11, LBP, EPHX2, SCRN2, BTG2, DBI, KIF22, GMPPA, SPOCK2, KRT8, DPEP1, PRDM1, PDLIM4, JAK1, FNDC3A, DRAP1, SERP1, MED13L, CDS1, SERPINE1, TRIAP1, CNOT12, RACK1, CRIM1, HRAS, ANP32A, CENATAC, ROCK1, TMSB10, PPP1R16A, FABP1, WTIP, DHRS7, LARP6, TAX1BP1, ARL16, SUMO3, FBXO2, RRAGC, RILP, PYGL, SLC43A1, FLRT3, RAB6B, MAST4, ATP6V1G1, DBT, BASP1, ANXA4, RTN4, NBL1, SCO1, PROSER2, IQCB1, RHOD, ELAVL1, CCN1, NUDC, TUBB, SFXN5, ARL4C, SRSF11, ZNHIT1, MDM2, HNRNPH3, DDX5, BEX3, PHF19, ABHD5, APOA4, SNRNP27, CCDC25, SERPIND1, ABCC6, GPRC5C, ASPH, HSD17B11, HSP90AA1, NABP1, CFTR, ERRFI1, SRSF4, FCGRT, SNRPF, HYCC1, CITED2, DDT, APOA2, BCHE, PLEKHO1, HMGN1, HLA-C, PTMA, ANKRD1, GPR157, DNAJC15, FURIN, RDH10, ACO1, AGR2, NR1H3, UGT2B11, EFNA1, FSTL1, DGUOK, PSMD1, DST, SDCBP, LAMB1, ARLN, H1-10, PDCD10, BLCAP, ATP5MC1, OGFRL1, SLC25A24, HSCB, ANXA5, HEXA, ACAT1, MRPL47, TERF1, SNF8, RPAIN, TFR2, REEP5, NICOL1, MST1, STMN1, BZW1, EFEMP1, C11orf58, TRAPPC4, CALM1, DKK3, ANKRD11, DNAJC7, UBE2J1, IER5, PTPRA, ISG15, TUBA4A, VCAM1, KHK, GPX7, RTF1, PWWP3B, ELOF1, ITIH1, LSR, RBM17, HP1BP3, RBP5, H6PD, CYRIB, PHF5A, TOX3, HPX, CLDN1, RRP36, PMF1, CWC15, CYP27A1, EIF4E, PRXL2A, BTG3, VEGFB, DHCR7, CYB5A, MAP4, FAHD2A, TOR1A, KPNA2, PHPT1, RHOC, GPX4, C4BPB, SF3B2, DNAJA1, PAWR, GSTO1, MYH9, VIM, PLCD3, SBDS, ERH, C1orf122, ILF2, MAN1A1, TRAF4, ANPEP, CALR, YAP1, SPTLC2, GPX3, INSIG1, COPS9, NCK2, CCNI, ELOVL5, GFER, ETFRF1, ACADS, ACOT13, ITM2C, F10, ITGA5, STAP2, PSMA7, ZBTB20, ALDH1A1, ITIH3, GSTA1, TYMP, STRAP, ATOX1, SYTL2, LGALS1, MOSPD1, TPM4, COL27A1, ENSA, FOXA1, H2AZ1, DAG1, ZNF525, HOOK1, RERE, RAB25, IQGAP1, ANXA1, TPR, TPD52L1, EFEMP2, ITGB8, IL18, RPS6KA3, TMEM88, GADD45B, GPAM, PCMT1, DDAH2, GLRX, FASN, CCT2, APOL6, DEFB1, H2AZ2, RNF128, VCL, TMED5, NUCLEOLIN, PSMD8, TSPAN13, RHOB, CHMP5, ORM2, ALDH3A2, SERPINA11, KCTD12, GDE1, TBPL1, NDN, RHPN2, SEMA3C, LRPAP1, ZCCHC2, ACADVL, ADH6, RPS19BP1, TCEAL9, TMX4, EPCAM, PFDN2, CTSD, H1-0, TM4SF18, POR, AP1S2, INSIG2, ATP5F1B, HMGCS1, LOXL1, NUDT7, MALSU1, CAPNS1, CRABP2, VARS1, ATP6V0D1, SH3BP5, CLTRN, COL4A2, PLEKHB2, DEK, ELF1, STARD4, SOD3, TARS1, JADE1, TBX3, IGSF1, IGFBP4, S100P, LIMS1, NUCB1, IL6ST, KAT14, DDA1, SURF2, QDPR, CCT3, PGPEP1, BMP2, B3GAT3, ANKRD33B, S100A16, OCIAD2, MOB3B, JUND, GCSH, CA2, PROX1, SPTAN1, CLDN14, SH3GLB1, RPL10A, ERAP1, P4HB, LDLRAD4, SLC39A14, PPM1G, SWAP70, GNS, P4HA1, SERPINA5, PTN, RBCK1, ZNRF1, SERPINB6, IL6R, FKBP10, SNRPB2, TUBA1C, KIF5C, GRK3, SHC1, CNGA1, C1orf35, GLRX2, KRT10, CD164, ARPC5, TMEM179B, CD59, CRISPLD1, COL14A1, KRTCAP2, LSM14A, LGSN, LIMCH1, ALB, SUMO1, EIF5, TRIM24, PCOLCE, BLOC1S4, BCAS2, TMEM64, CCND1, MGAT4A, ETFB, TST, PKP2, COTL1, PGF, CCDC8, FGL1, FBLN1, CEBPA, LAMTOR1, KGD4, ANXA3, ABHD12, SERPINA4, GDF15, TPM1, DNAJC9, ADAMTS12, ANAPC11, TMEM98, RPS19, CRYAB, MACC1, LYPD1, PNKP, RAC3, AFP, VPS35, ARHGDIB, NUDT4, DSTN, CAP1, FBN2, GOPC, PRKRA, ATP1A1, NNMT, B4GALT4, HSPA5, ZNF219, OXA1L, MT-ATP6, AMD1, SUCLG2, EPS8, SMARCA5, BLVRB, SYAP1, PRELID3B, C1R, MYL12B, MAT1A, OS9, PPIL4, TMEM14C, APOC2, MEP1A, OSTM1, TP53INP1, DSG2, RALA, CLDN6, LSM5, UBE2I, PLEK2, F2, LAPTM4A, TMEM185A, PLCE1, SERPINF1, PTTG1IP, NDUFV2, MRPS23, GPR108, TMCC1, RNF115, CCT8, EI24, GOLGA4, CHMP2B, TRMT112, GALNT7, FTH1, DPY30, ABHD3, CADM1, MESP1, C3, ARPC2, ARHGAP24, NHERF2, PARVA, AHNAK, NQO2, BANF1, MAGEF1, PRRC2C, XTBD1, DNPEP, TANC2, PRSS8, SKIL, HLA-DQB1, SORBS1, TMEM25, SERPINA10, GLRX3, LAP3, NAE1, PHLDA1, LSM1, UXS1, SMARCB1, TIMP1, ROBO2, ZMAT3, ERO1A, ELOB, RAB32, RHEB, TFF1, CSRP1, TPST2, ATP5MK, CAMK2D, SLC39A1, APOL2, H2AC6, PDIA4, SLC31A1, AKAP9, HM13, HEXB, FST, H2AC25, ENC1, TSPAN3, KIF1A, FADS1, BICC1, TBC1D2B, HIF1A, ZSWIM7, TTC39C, EMC8, FLRT2, POLR2E, MGST1, RETREG1, AKT1, HSPA9, EMC6, ACADM, UBE2E3, CTSE, UGT3A2, TAF10, GLCE, CHLSN, MOB1A, MRPS10, RAB18, COMTD1, NAGK, LCN15, ANGPTL3, SRPRB, GADD45GIP1, PPP1R14B, SLC15A2, KCTD9, TUBB2A, CIBAR1, ZFHX3, ODC1, S100A11, RBP2, ISCU, GNB1, STAT1, PRTG, GSTP1, PDE5A, DNAJC8, LSM12, MRPS6, MFGE8, TRAP1, TCAF1, PITX2, FOXA3, CERS4, MACROH2A1, PEG10, ATP6V1E1, CPQ, CENPX, SPINT2, CASK, PLEKHJ1, ATP1B3, FBXO34, SOD2, LMCD1, GJB1, COMMD7, ANXA11, HMGB3, MPST, RPS9, DDAH1, SLC7A8, FOXA2, RAB34, LLGL2, IFRD1, NUDT9, AVEN, RNPS1, MGMT, SLC52A2, VDAC2, S100A10, NMT2, MTSS1, EBP, FAM120A, TMEM54, NPC2, OAZ1, RUSC1, ELP1, EIF3D, HELZ, ACSL4, TP53I3, TAGLN, SLC35D2, KATNBL1, VTI1B, MAOA, RFK, PDLIM2, NCBP2AS2, FUT8, MT-ATP8, PRPF40A, FH, PXMP2, CUX1, PNPT1, MTCH1, LDHB, HSD17B2, KDM4B, CFLAR, ATP2C1, MYLK, TMA7, SLC2A3, BBX, NSD1, ZFAND5, GATA6, ORMDL1, UBA2, TMEM53, PDLIM1, VAT1, WDR25, SORD, MRPL33, ACTG1, PCSK1N, BUB3, ANXA2, PCSK9, JTB, RWDD1, NKAIN4, SNX2, CPM, TFPI, CD44, APOA1, INSR, RAB38, FNBP1L, METTL9, EVI5, TCEA3, LIPC, BCAP31, SPTSSA, EEA1, LYRM1, PHYH, ATP6V0E1, C2orf72, ELL2, PFKP, TMEM147, WNK1, TMEM91, DNAJB9, EZR, TCIRG1, PPFIA1, PPP2CB, CTPS1, AARS1, ALDH2, PECR, RPL4, KIF2A, PON2, IER2, ARHGAP10, RXRA, CDC42, DUSP9, HSPA1A, PDXK, CXXC5, PC, ARGLU1, BUD31, WASL, HMGCL, ZG16, DUOXA2, TOMM22, CPVL, FLT1, TUBB6, DNAJB2, CDC73, ITIH2, SLC75A1, ACADSB, SEMA3B, MAF, RBP4, CAPN2, ATP1B1, ESD, HSD17B14, LAMA1, SNX24, SERPINC1, GNAS, LAPTM4B, TTC14, MYL6B, CTNNAL1, HSDL2, PRSS23, RTL8A, SOCS3, SEMA4G, NEU4, NMB, DCXR, PIN1, SRRM2, SCOC, UBE2N, EHD4, FYRD1, IMPDH1, H3-3B, DYNC1LI1, PTAR1, DESI1, TSR3, SLC7A6, AKR1C3, OSR2, CPB2, ITPR2, AQP10, GRN, S100A14, FBXO25, BSG, ACOX1, DFFA, ATF5, CD63, SERPINA7, OSBPL8, CTBS, TACC1, GRIA3, NDUFB1, ID4, CAT, UBE2D1, UGP2, SSR4, GULP1, TBL1XR1, BDH2, CUTA, APOA5, GAPDH, TESC, ARHGAP42, PRDX1, CD276, HLA-B, BCL2L1, TMEM220, MAZ, TJP1, FBLIM1, FBXW2, MT-CO1, PERP, P4HTM, ECH1, ENPP1, TENT5A, ETFDH, MSH6, TNNC1, ALCAM, PLEKHA3, GAS6, RBX1, MAP7D3, MTRES1, APOB, CDH1, PAPSS1, INHBE, GPRC5B, TRAM1, GADD45A, CXCL8, TXNIP, HMGCR, AKIRIN1, FZD5, SH3RF1, TFG, EGFL7, SFXN4, SPTBN1, METRNL, PDZD8, POLR2K, CCNYL1, AHSA1, TMED3, BTBD10, YIF1A, MYO9A, MDK, ORMDL3, PARP1, GAL, CDX2, FAM89A, CDKN1A, STAU1, HSP90B1, BAAT, DYNLT1, TMEM183A, PFN1, NME3, BTG1, KCNJ13, ZNF428, REXO2, CDC34, RAB3C, BEX4, PTGES3, SHISA5, NRBP2, AKAP8L, C1orf115, APOBEC3C, SNX6, PGLS, PARM1, MOGAT3, SLC25A42, NSDHL, CNN2, SMARCA1, RANBP1, COX5A, BLVRA, LAMA3, ATG3, NPM1, PGM2L1, NDUFS7, FGFR2, APPL1, LMO7, SNTB1, CLIP1, CYBA, ARPP19, SPINT1, GIPC1, PCDH7, COL1A1, SEC11A, LAMP1, SELENOF, TXN, RABL6, MGAT4B, KPNB1, PAFAH1B1, AGFG1, CLTA, PTOV1, CEP350, TRIM38, F5, GNB4, FUOM, CD81, PCM1, RAB17, CMAS, SLC16A4, SGMS1, ACTR3, RAN, CAPZA2, PROM1, TSPAN14, GMNN, IGF1R, MTUS1, LAMP2, ADAMTS6, UGT3A1, YWHAB, DCDC2, SIPA1L2, SET, PSME2, TUSC3, ANG, TMSB4X, ACAA1, SLC1A1, OLA1, IGFBP3, EEF1B2, STX12, TOMM7, BIN1, NPB, STK39, CCNG2, HYAL1, CDC42EP2, ORM1, OPN3, FN1, ABRACL, NPPB, IL32, MARCKSL1, HERPUD1, ELOC, NBDY, STK3, CTSC, FYN, ERP27, CCDC34, ROR2, CAV2, CADPS2, MRPL16, MRPL20, MBOAT7, ATP6V0B, UGT8, ZNF292, MITF, UBE2Q2, RBMS1, C1orf52, ATG101, ISOC2, GSTM3, FAM32A, RPS27, PCBP4, APOM, SEC11C, APOE, BRI3, PFDN1, TSPAN2, ASH2L, ALDH6A1, LIMA1, CCDC137, PVR, C1RL, SSB, PPARG, SPARC, MSRB1, CCDC88A, VAMP8, RAD23A, MEX3A, PSMD2, WARS1, ATP5MC3, DHCR24, SCAMP2, FLNA, ABCA1, FUS, MGST3, THOC7, RBKS, HDAC2, CARHSP1, NPC1L1, ATAD1, RNASE1, SGK1, VAMP5, UPK1B, SPATS2L, CFB, MESD, GOLIM4, ADSS2, TMEM167A, C2, OLFML3, KIF21A, MSMO1, LAMA5, FKBP1A, KRT19, UBE2B, TAX1BP3, TSC22D3, PAK1, DYNLT3, CDH17, MRPS26, CCT6A, AXL, C12orf75, YY1, SMAP1, PPIC, MYL12A, SCML1, DUSP12, SSNA1, HES4, HMGA1, SMAP2, ITGA1, DIAPH1, UROD, PTS, SLC30A10, HSD17B7, RAB5C, APELA, TMT1A, ANKS4B, HP, SYNJ2, FKBP8, YTHDF2, MT-ND2, SERPINH1, BAX, PROC, TMEM65, FILIP1L, TYMS, CCNG1, RHOA, DPP7, HABP2, CNN3, FDPS, GSR, EPB41, NUCB2, IL1RAP, SEC24A, YTHDF1, GUCY2C, APOC1, AKR1C1, TUBA1A, SUPT16H, SEL1L, CTBP2, MT-ND5, GSTA4, RPS27L, GHR, SVIL, OBSL1, BRIX1, FLNB, ZCCHC9, SLC2A1, ABCA7, ATF3, ZNF563, MARCKS, SCD, PRRT2, LCMT1, OCEL1, CBX4, PLCB1, EPO, HSPH1, HDDC2, AP2M1, EFHD2, TSG101, F2RL1, NDUFS6, FGFR4, SPART, NTN4, TTR, PSD3, NRP2, SLC5A3, ALDH9A1, SNRPC, TOR1AIP2, IPO5, MT-CO2, FHL2, BTF3L4, GPR160, IDS, TADA3, PPP1R3C, GOT1, ERP29, NR2F2, DSC2, TDP2, GOT2, APOH, SEMA3A, CLCN5, GNG5, PPP2R2A, RTCA, TM2D2, SNORC, SYTL5, MYL9, MYO5B, EIF4G2, MACF1, CCL15, PAH, EHD1, PPP3CA, GBP2, PEMT, RAD21, STUB1, CDV3, KCNJ8, DIAPH2, GOLM1, PPP4C, CTSV, LEAP2, A1BG, ROBO1, PRR15, CBX1, TPST1, ABHD14B, F2R, PALS1, PDAP1, MAGT1, SQSTM1, HCFC1R1, SERPINF2, UBE2M, PLK2, MT-ND6, SERPINA6, ENOPH1, FLNC, CFL1, HSD3B7, KRT7, NSMCE4A, SF3B5, QSOX1, NUTF2, MYO6, EOLA2, ZBTB35, ANAPC13, SHROOM3, DPYSL3, HLA-DPA1, AMBP, CTSL, MRPL36, AIFM2, VASP, NSD3, IFT57, HNF4A, ADGRD1, DGAT2, SEMA6A, WNT4, KMT2E, TUBB2B, ACSL1, DYNC1LI2, SNRPD2, SIL1, TPI1, SMTN, LAMTOR5, RAB8A, TMEM176A, DUSP14, DCTD, PYURF, NCOA4, SCP2, CEBPD, CNTN4, PGM1, AKAP7, ISG20, TXNDC11, RDH11, SESN3, CIAO2A, NNAT, NEDD4L, ORAI3, MT-ND4, NREP, RRP1B, SLC25A29, SGIP1, SLIT3, TMED4, IGFBP1, AP1S1, KYNU, FOLR1, UBL5, NIPSNAP2, ARHGAP29, NTHL1, IER3, RAB15, PXDN, ATP5IF1, ASGR1, NR5A2, TGM2, MASP1, RMDN1, MORC4, LRRC28, MID1IP1, LOXL4, FAM89B, BTN3A2, LTBP3, UBE2H, GPC6, GABARAPL2, TMOD3, HSPD1, SPAG7, TMEM86B, MAOB, CSDE1, CHCHD10, HMGN2, LRRC42, DEF8, GPX8, TCEAL4, TTC38, PLPP2
